Source: Rummagene, which extracts columns of genes from supplementary tables. Genes are given as human symbols even where the study used another organism, and not in the table's order.

Genes (10): F2 F9 F3 F5 F11 F8 ATP5PF F12 F10 F7
Column: 42003_2024_7389_MOESM3_ESM.xlsx-Figure_5-P1; 42003_2024_7389_MOESM3_ESM.xlsx-Figure_5-P2

Genes (5): F5 ATP5PF F7 F2 F3
Column: 42003_2024_7389_MOESM3_ESM.xlsx-Figure_5-P3; 42003_2024_7389_MOESM3_ESM.xlsx-Figure_5-P4

Paper: PMC11718190
